Paper: PMC13586348
Gene lists read by software from the paper's tables and supplementary files (Rummagene). Names were converted to human gene symbols, whatever the organism studied; row order is not kept.

Column: 42003_2026_10882_MOESM17_ESM.xlsx-Supplementary_Table_14-COSMIC_CGC_Wellcome_Sanger_Institute_vs_Day10-specific_794_n_30
Genes (30): FSTL3, ANK1, VAV1, PTPN6, RUNX1, HEY1, SMO, IDH2, MYB, BRCA1, CRLF2, RHOH, NFKB2, PATZ1, EZR, ID3, IKZF1, FANCA, RAD51, IRF4, TMSB4X, PTPN13, ELN, TLX1, FLT3, SRC, CCND1, NFE2L2, PTPRC, CCND3

Column: 42003_2026_10882_MOESM17_ESM.xlsx-Supplementary_Table_14-COSMIC_CGC_Wellcome_Sanger_Institute_vs_Day10_HCC_Common_209_n_17
Genes (17): CXCR4, SGK1, PRDM1, TNFAIP3, SPECC1, PDGFB, BTG2, MECOM, MLLT3, MYC, CD74, CSF1R, FLI1, STAT6, BCL2, SRGAP3, PRKCB

Column: 42003_2026_10882_MOESM17_ESM.xlsx-Supplementary_Table_14-COSMIC_CGC_Wellcome_Sanger_Institute_vs_HCC-specific_916_n_61
Genes (61): COL1A1, BCR, CIC, LMNA, CTNNB1, NOTCH2, RRAS2, ARID1B, TNRC18, EXT1, NFATC2, ELF3, WWTR1, PTPRK, MSH6, CDK6, MAML2, CIITA, AFDN, HRAS, SH3GL1, SMAD3, DCTN1, LATS2, STAT3, FANCC, LEF1, KDM6A, JUN, TRIM33, PIK3CB, MYH9, RAP1GDS1, CLIP1, DROSHA, SIRPA, ACKR3, ETV5, PBX1, LASP1, RALGDS, BCL10, NF2, NIN, LYN, ERCC4, FUS, CCR7, BRAF, PMS1, TPM4, LSM14A, CALR, PDGFRB, FLNA, FBXW7, PRRX1, SMAD2, DDR2, FAT1, FGFR2

Column: 42003_2026_10882_MOESM17_ESM.xlsx-Supplementary_Table_14-Intogen_BIST_vs_HCC-specific_916_n_9
Genes (9): NF2, DDR2, ARID1B, FUS, LEF1, RPS6KA3, CTNNB1, CIC, KDM6A

Column: 42003_2026_10882_MOESM17_ESM.xlsx-Supplementary_Table_14-Lawrence_et_al_Nature_2014_vs_Day10-specific_794_n_16
Genes (16): IRF4, MYB, MORC4, NFE2L2, PLCG2, MPO, CCND1, BRCA1, EZR, POU2F2, FLT3, IDH2, RUNX1, SLC44A3, ANK3, TTLL9

Column: 42003_2026_10882_MOESM17_ESM.xlsx-Supplementary_Table_14-Lawrence_et_al_Nature_2014_vs_HCC-specific_916_n_12
Genes (12): BRAF, CTNNB1, FBXW7, HRAS, KDM6A, FGFR2, MAP4K3, SMAD2, AJUBA, GNA13, ELF3, FAT1
